Source: Rummagene, which extracts columns of genes from supplementary tables. Genes are given as human symbols even where the study used another organism, and not in the table's order.

Genes (16): CSF3, LIF, CCL2, CXCL5, TIMP1, CCL5, IGFBP2, CCL7, VEGFA, CXCL8, CXCL10, HGF, TNFRSF11B, IL6, CCL8, IGFBP6
Column: cells-09-00914.nxml--Unnamed_4
Caption: significantly alters the expression of chemokines, cytokines and growth factors in SKP (Figure 2a–g; **Table 1**)  Secretome of SKP is Altered by InflammationProteinMCP-1RANTESMCP-3MCP-2MIP-3αGROENA-78GCP-2IP-10GM-CSFGCSFHGFIGFBP2IGFBP6IL6IL8LIFTIMP-1TIMP-2OPGVEGF

Paper: PMC7226778
